Source: Rummagene, which extracts columns of genes from supplementary tables. Genes are given as human symbols even where the study used another organism, and not in the table's order.

Genes (20): ANPEP, FAM107A, FKBP5, GNMT, GP2, GRAMD2A, HCAR2, HIF3A, HSD11B2, IFITM10, KCNB1, MYLK3, PHACTR3, PRODH, PSCA, SLCO1B3, SULT2B1, SYT8, TFCP2L1, TSC22D3
Column: EMS194910.nxml-Table_2-Unnamed_0

Genes (18): CCL5, CCR5, CD2, CD207, CD8A, CD96, CLEC10A, CPA3, FCER1A, GFI1, HLA-DQB2, IL33, NCOR2, PTPN22, PTPN7, SERPINB10, TARP, ZNF683
Column: EMS194910.nxml-Table_3-Unnamed_0

Genes (13): BTNL9, FAM107A, FKBP5, GRAMD2A, HCAR2, HIF3A, HSD11B2, IFITM10, MYLK3, PHACTR3, SLCO1B3, SULT2B1, TSC22D3
Column: EMS194910-supplement-Online_supplement.pdf-17-Gene

Genes (17): ABCC3, ANGPT1, ANPEP, CD163, FLVCR2, GAS1, GNMT, GP2, ITGA10, KCNB1, KCNMA1, LPL, PPP1R16B, PRODH, PSCA, SYT8, TFCP2L1
Column: EMS194910-supplement-Online_supplement.pdf-18-ADAMTS9

Genes (18): ADAMTSL4, AOC3, CPM, CYP4A11, FABP4, GLDN, HAP1, IL1R2, LILRA6, MME, MMP19, MMP7, MS4A4A, MTUS2, SLC11A1, TREM1, VSIG4, ZBTB16
Column: EMS194910-supplement-Online_supplement.pdf-19-MUC21

Genes (11): APOC1, CLEC4E, CXCL13, KRT6A, MARCO, MCEMP1, MRC1, MSR1, PCOLCE2, RBP4, SAA1
Column: EMS194910-supplement-Online_supplement.pdf-20-SERPINA3

Genes (10): ABCB11, CD207, CD96, CLEC4F, FCER1A, HEPACAM2, IL33, PTGS1, TARP, UCN3
Column: EMS194910-supplement-Online_supplement.pdf-21-Gene

Genes (19): CD2, CD3E, CLEC10A, CPA3, CTSW, CX3CR1, GIMAP6, GIMAP7, IGF2BP3, KLRB1, KLRC1, MUC13, NCOR2, PTPN22, RASAL3, SCML4, SERPINB10, TMC8, TRAF3IP3
Column: EMS194910-supplement-Online_supplement.pdf-22-TRBC1

Genes (18): CCR5, CD247, CD3D, CD8A, CD8B, CXCR6, GFI1, GIMAP8, GLYATL2, HLA-DQB2, IKZF3, ITGA1, ITK, ITLN1, KLRC2, PLG, RGS7BP, SPOCK2
Column: EMS194910-supplement-Online_supplement.pdf-23-LCK

Genes (15): ADAM19, CD48, ENPP2, FGL2, GPR18, GZMH, HDAC9, MGAM, MUC2, MYO7A, NKG7, PTPN7, TPSAB1, TPSB2, UBD
Column: EMS194910-supplement-Online_supplement.pdf-24-LTB

Genes (13): FAM107A, FKBP5, GMPR, GP2, GRAMD2A, HCAR3, HIF3A, HSD11B2, MYLK3, PHACTR3, SULT2B1, SYT8, TFCP2L1
Column: EMS194910-supplement-Online_supplement.pdf-26-Gene

Genes (18): ANPEP, ATP6V1C2, CLDN8, FOXN4, GALNT15, GNMT, HCAR2, IFITM10, KCNB1, MTUS2, NPTX2, PAQR4, PDK4, PKIB, PRODH, SEC14L5, SLCO1B3, TSC22D3
Column: EMS194910-supplement-Online_supplement.pdf-27-PSCA

Genes (16): APOD, CD163, COMP, FOSB, H1-3, KLHDC8A, MUC21, PRB1, PRB2, PRB3, PRB4, PRH2, SAA1, SERPINA3, SLC6A1, ZBTB16
Column: EMS194910-supplement-Online_supplement.pdf-28-CDC20B

Genes (10): CD207, CD96, CLEC10A, DPP4, FCER1A, HLA-DQB2, IL33, P4HA3, THEMIS, TNFSF15
Column: EMS194910-supplement-Online_supplement.pdf-29-Gene

Genes (17): CCR5, CD2, CD3G, CPVL, DOCK10, GFI1, GPRIN3, NCOR2, P2RY10, PIK3CG, PTPN22, PTPN7, RUFY4, SERPINB10, SPN, UBASH3A, XK
Column: EMS194910-supplement-Online_supplement.pdf-30-CD8A

Genes (16): APLNR, CCR6, CD3D, CD8B, COL6A5, CPA3, CXCR6, FCGR2B, FPR3, ITGB7, KLRC2, LCK, LY9, TARP, TLR7, ZNF831
Column: EMS194910-supplement-Online_supplement.pdf-31-DNASE1L3

Genes (13): CD3E, HLA-DQA1, HLA-DQB1, ITGA4, KEL, KLRC1, LOC102724971, MPEG1, MYO7A, SCML4, SLAMF1, SOSTDC1, SPOCK2
Column: EMS194910-supplement-Online_supplement.pdf-33-SAMSN1

Genes (13): AOAH, CD226, FAM78A, GRAP2, JCHAIN, KCNA3, KLRB1, LCP2, MS4A2, SASH3, SLC5A7, THY1, ZAP70
Column: EMS194910-supplement-Online_supplement.pdf-34-IGHG3

Genes (11): CD48, CD52, CD84, GGTA1, ITK, MAP4K1, MXRA5, NREP, PLPPR4, SLC8A1, TNFSF13B
Column: EMS194910-supplement-Online_supplement.pdf-37-IGKV2-28

Genes (12): ARHGAP15, DIO2, FCRL5, FGL2, ITIH5, LTB, MUC13, MZB1, SFRP4, TMC8, TPSAB1, WDFY4
Column: EMS194910-supplement-Online_supplement.pdf-38-GPR65

Genes (15): CD247, COL6A6, DOCK2, GBP5, GZMA, GZMH, LOC102723407, PARP15, PDE4B, ROBO2, TBC1D10C, TPSB2, VASH1, XK, ZBP1
Column: EMS194910-supplement-Online_supplement.pdf-39-IGHV3-74

Genes (14): ABI3BP, ADAM19, CD22, CD28, CTSW, CXCL9, FYB1, IRF4, JAML, MAF, MCOLN2, PLEK, SEPTIN1, TGFB3
Column: EMS194910-supplement-Online_supplement.pdf-40-IL32

Genes (15): CARMIL2, COL14A1, DCHS2, DOK2, GNG2, HLA-DOA, HLA-DOB, IKZF1, LAIR1, LCP1, MS4A6A, OASL, PARVG, TRAF3IP3, UBD
Column: EMS194910-supplement-Online_supplement.pdf-41-TNFSF14

Genes (15): AGAP2, CCL19, CD7, COL10A1, CORO1A, EXOC3L4, FGF1, GBP4, HMCN1, IFI44L, LAMA4, MMP9, OLFML2B, P2RY13, TPSD1
Column: EMS194910-supplement-Online_supplement.pdf-42-IGHV3-30

Genes (13): AIF1, BTK, COL1A2, ECM2, GUCY1A1, GUCY1A2, IGLL5, MRC2, MS4A1, PSTPIP1, RAC2, TFEC, VCAM1
Column: EMS194910-supplement-Online_supplement.pdf-43-SLITRK5

Genes (19): CALHM6, COL1A1, COL3A1, CXCL10, CXCL14, CYBB, FREM1, GAPT, HCST, ITLN1, LILRB1, LUM, MYO1G, NTRK2, POSTN, PTGDS, SLCO2B1, ST8SIA6, TIPE2
Column: EMS194910-supplement-Online_supplement.pdf-44-LINC00861

Genes (20): ASPN, CD79A, CST7, CTHRC1, CXCL12, EDNRA, ENPP2, F13A1, F2RL2, HGF, LSAMP, LST1, MATN2, NKG7, P2RX7, PRRX1, PTGS1, SIGLEC1, SLC2A14, TMEM119
Column: EMS194910-supplement-Online_supplement.pdf-45-CCL21

Genes (20): ABCB1, ADGRA2, CEACAM5, CHI3L2, CLIC2, COL5A1, CPNE5, CSF2RB, CXCL11, EGFLAM, FAM111B, FNDC1, JAK3, JAM2, LDB2, MMP10, OLFML1, PI16, PLA2G4C, SGIP1
Column: EMS194910-supplement-Online_supplement.pdf-46-TFF1

Genes (21): BCHE, BGN, CACNA1C, CD248, CLEC3B, COL15A1, COL8A1, COLEC12, EPHA3, FAT4, FLRT2, FRZB, GLI1, HAS2, IDO1, OGN, PREX2, SELE, SPON1, TEK, TSPAN18
Column: EMS194910-supplement-Online_supplement.pdf-47-DPT

Genes (6): COL6A2, GREM2, HPSE2, MOXD1, SELP, ZNF385D
Column: EMS194910-supplement-Online_supplement.pdf-48-MEOX1

Genes (28): ADGRG5, CCR6, CD19, CD3D, CR2, CTLA4, CXCR5, CXCR6, DTX1, FCRLA, GNGT2, GPR55, GRM4, IL21R, LGALS2, LTB, MSC, PDCD1, PLA2G2D, PTPRCAP, SEMA7A, SPIB, TIFAB, TLR10, TNFRSF13C, TNFRSF9, VPREB3, ZC3H12D
Column: EMS194910-supplement-Online_supplement.pdf-51-Gene

Paper: PMC7616167
